Source: Rummagene, which extracts columns of genes from supplementary tables. Genes are given as human symbols even where the study used another organism, and not in the table's order.

Genes (11): IL33, TNFRSF10D, RIPK2, FBLN2, SLCO2B1, HAS2, DPP6, PRDM16, RFX6, TRIM44, TMEM272
Column: v1.xml-Table_II-GENE

Genes (40): CD200R1, PEX14, RTF1, ACO2, TNFSF4, LRRC32, PTCD2, FADS1, SBNO2, POFUT4, GSDMB, TSLP, ADORA1, KIF11, ZNF652, TRIM27, IL13, SPATA32, FCER1G, ZC3H12D, IL33, AP1S3, NEK6, SESN1, H4C8, UBAC2, UNC13D, COL16A1, PRKCH, BATF3, COG6, SMAD4, TNFSF15, RUNX1, IL6R, SCUBE3, CCL20, RASGEF1A, IL33R, RIN3
Column: v1.xml-Table_III-Gene

Paper: PMC9992439
